Source: Rummagene, which extracts columns of genes from supplementary tables. Genes are given as human symbols even where the study used another organism, and not in the table's order.

Genes (6): TNF, IL2, IL10, IL4, IL18, MMP9
Column: v1.xml-Table_4-Unnamed_0

Paper: PMC6127603
